Paper: PMC10244768
Source: Rummagene, which extracts columns of genes from supplementary tables. Genes are given as human symbols even where the study used another organism, and not in the table's order.

Column: fmed-10-1130012.nxml--Unnamed_0; fmed-10-1130012.pdf-1-Unnamed_0
Caption: TP53 frameshift mutation were meaningless, no approved drugs targeting them were available for now (**Table 1**)  Summary of genomic alterations tested using NGSMETTP53FGFR2JAK3RHOA
Genes (5): RHOA, FGFR2, MET, TP53, JAK3
